Paper: PMC9577923
Gene lists read by software from the paper's tables and supplementary files (Rummagene). Names were converted to human gene symbols, whatever the organism studied; row order is not kept.

Column: jitc-2022-005815supp004.xlsx-snvs-GENE
Genes (147): TSG101, CYP1A2, MYNN, RIPOR1, PIF1, MAP3K6, RFTN2, DHCR7, DIAPH1, PXYLP1, DDC, AQP8, SOX10, NOTCH3, TMEM209, SREBF2, SIK1, LPIN1, JARID2, ZNF287, ZNF311, C1orf56, KBTBD2, SPATA2, FREM2, IGFN1, URB1, SLC26A8, INPP5K, KDM5D, BRD1, MMRN2, POLR2F, TPGS2, FAM111A, FAM20A, ABCA12, ALDH5A1, CFAP65, MAX, SCN4A, SCN5A, SYT4, CDH5, MIEF2, TTN, AP3B1, KNTC1, BDKRB2, METTL4, DRC7, ZNF354A, ZNF296, BLNK, MVK, PNPLA4, HLA-B, IL6R, FSHR, BIRC6, E2F4, TTC6, CEPT1, SCYL2, CCR2, PRKCQ, FCHSD2, GBGT1, SCEL, MEF2A, SYNE1, CARMIL2, TTBK2, RANBP3L, DNAH9, SLAMF7, TTC17, PPFIA3, MAN2B1, BTBD7, EPPK1, CHEK1, ST8SIA2, THAP3, RYR3, REM1, RAG1, FRY, PLA1A, METTL13, FIBCD1, SEZ6L, SAXO2, UNC50, GRIN3A, PROM2, DNAH2, WDR81, APBA1, AMFR, SRRM1, MTF1, PAK2, SPG7, FGD5, DMD, SERPINB5, MAVS, AKAP14, TMEM132B, HERC4, ASMT, CDHR2, PSAT1, ANAPC2, SLC27A3, FREM1, ZBTB32, MAGEC3, MRPS18B, SPRTN, SLAMF9, GLRX3, FES, PPP1R3D, CREB3L2, WIPF2, USP8, SLC6A9, SELE, TUBA8, PODXL, DAGLA, RUBCN, MCM10, ALK, NOX3, UBE3C, VAC14, RRM2B, SRCAP, KRT77, RALY, AP5Z1, MYH3, ABCA1, FYCO1

Column: jitc-2022-005815supp004.xlsx-indels-GENE
Genes (16): ZNF600, CRAMP1, POLR2I, LRP1B, MRNIP, F2RL2, CEP97, EYA2, SNX19, LRBA, ACHE, EML3, ATXN7, ARID1A, WDR90, VGLL4
